Paper: PMC9468480
Gene lists read by software from the paper's tables and supplementary files (Rummagene). Names were converted to human gene symbols, whatever the organism studied; row order is not kept.

Column: Table_2.xlsx-Table_S2-gene
Caption: Click here for additional data file
Genes (1363): GP1BA, CD37, MAP2, ERN1, C11orf21, CETP, ITGA2B, RAB8B, PRG3, C3AR1, SLC35F2, ACTR3, BBOF1, PRC1, FGR, KDM7A, PBX3, ANP32E, VAMP8, HRH2, DOCK11, CCNA2, SMPDL3A, HYAL3, CCNE2, HBD, GCNT1, PRDM5, ZBTB20, SLC25A37, LNP1, YBX3, ZWINT, TSPAN2, HOMER3, PRMT6, CD177, CTSG, C1QC, HK2, SIL1, MYL1, GSDMB, OLR1, GSTO1, SPAG4, NDC80, SRGN, FGL2, AMPD1, CADM1, CD3D, XPO7, GIMAP7, NPL, DENND5B, PGGHG, CNOT6, TESMIN, MEGF9, LTB4R, ERMN, CHPT1, ACKR1, LILRA2, NKG7, MYH1, PGLYRP1, SLC14A1, NES, TUBB, SLCO5A1, GPR171, DEGS1, SHOC2, CDCA2, IER3, KLHL2, SLC40A1, PHGDH, SMIM24, STOM, ALOX5AP, IL18R1, SLC2A3, INHBE, RPIA, YOD1, FRAT1, LAMA2, BRI3BP, ERMAP, MZB1, RAB36, ORM1, SNX10, CD24, TKT, JUN, HCST, MSRB1, PLAUR, RHOQ, CD302, SLC25A39, S100A12, ARMC2, SEL1L, GMNN, ZWILCH, CX3CR1, FHDC1, GMFG, TUBA1B, SASS6, MAPK1, PLPP5, RANBP10, CXCL1, SSX2IP, APLNR, GOLGA8A, KCNN3, MELK, BATF, SLC22A15, PDCD10, KIF15, LTB, PGM2, ABHD5, ANP32A, CEBPA, TYROBP, UNC13B, MTF2, AZU1, ACSL1, CEACAM4, SLCO2A1, ESM1, COTL1, SYT1, ARHGAP9, CCNB1, APOC1, HBG2, CDCA5, KPNA2, MCM4, PSRC1, CEACAM1, GBP1, RUBCNL, NRGN, MOSPD1, SLC2A1, ASRGL1, FRAT2, SPTLC2, STAT5A, BNIP3L, TAGAP, ACTA2, MACROH2A1, RCSD1, BLVRA, CRTAM, TESC, LSR, ANKLE1, ZBED11, MMP9, KIF23, ABCB10, GPAT3, HACD1, SLC66A2, ASF1A, FGD3, MBOAT2, FCGR2B, TMIGD3, MYO6, VASP, ADGRG3, E2F8, PGK1, APAF1, KRT23, TEX30, NCAPG2, CERT1, SIPA1, RHOU, CA4, SUCNR1, MAFB, DNTT, ASH2L, MMRN1, PILRA, GLRX5, OLFM4, GBE1, LGALS12, KAT2A, CCND1, C5AR1, CTSC, CENPK, MYEOV, PDZD8, ASPM, KBTBD11, DERL3, CASP1, MFSD1, CDCA7, COL4A1, STARD9, HJURP, KIF14, HEPACAM2, DMTN, CDC6, LCP2, TMEM131L, FCGR3B, ANXA4, MAPK14, HMGB2, QPCT, NCAPD2, GZMB, HAT1, BSG, GPSM2, ADSS2, TMOD1, CAMSAP2, ZNF367, JAML, PLAGL1, CXCR2, VSIR, PDIA4, F5, ITGAM, MKRN1, YWHAH, CLEC11A, NT5DC2, AGTPBP1, EDNRB, C1orf162, GNAQ, PLEKHF2, LTBP3, MYO1F, H4C3, UBAC2, FCAR, KIF26A, CLEC4A, TIMD4, SLC44A2, LPIN2, GYPA, APOBR, DEFB1, PECR, PREX1, LMNB1, CD33, PTBP3, CDC7, CEBPB, ELANE, MND1, MIMS2, S100A6, KDM1B, MGAM, CHI3L1, CAPG, DNAJC5, DHRS9, RNF149, WASF2, NFE2L3, MEOX2, SH2B3, CHIC2, SLC43A1, CORO2A, TANGO2, RILPL2, NBEA, RGCC, PPP1R18, CHIT1, CD300LF, MGST1, CHRDL1, H3C10, COL15A1, SERPINB10, RFC3, TLR8, HBM, MMP8, FOS, BIN2, TREM1, EYA2, APOBEC3A, LCP1, JAZF1, MNDA, ANPEP, RTN1, IL1B, KEL, ZNF593, TALDO1, FOXM1, KIAA1586, NCF4, TAL1, NUDT1, PARPBP, GINS2, ATP8B4, KBTBD7, SQOR, CYBRD1, NOD2, REPS2, TLR1, SHCBP1, HLA-DRB1, ARF5, CAMP, WASF1, DCK, CLEC5A, TNFAIP8, ERLIN1, UAP1, TSPAN32, CENPM, USP1, GPR146, GCA, CCL23, NFE2, IFIT3, AURKA, RAB20, DCLRE1B, NAMPT, RBFOX2, CADPS2, SELP, RNF138, PROK2, GGTA1, CLC, UGT8, PCMT1, DIPK1A, FKBP1B, MCM10, TJP1, EEF1D, COL16A1, PRKAR2B, IGSF6, OGFRL1, BCL11A, DEFA4, LBR, ALAS1, SPI1, NOL3, GNB4, ARHGEF6, MBNL3, DYSF, UBE2QL1, GLIPR1, ABRACL, ACBD3, SLC22A16, SYK, RAC2, FBLN2, CENPU, UBAC1, SMIM1, PLA2G7, MSH2, GNA15, S100P, MCM3, TUBB1, PARM1, METTL21A, KCNE3, PTPRG, SMIM3, APMAP, RAPH1, TNFSF10, HK3, SLC39A11, BID, CDKN2D, HMOX1, SRM, FANCI, HBQ1, WDR76, C16orf54, FBXL5, ZBTB38, MOB1A, PERP, CACNA2D3, CENPW, H1-0, PIP4P2, CLEC4G, C1QB, STX3, IFIT2, HAL, CMPK2, HPSE, ARMCX2, SLCO4C1, PSTPIP2, ARMH1, LRRK2, SIRPA, CPNE3, ZNF267, LYSMD2, GLRX, SLC25A40, EPCAM, PLAC8, NCF2, FAM149A, MAD2L1, KLF5, RIOX2, DPAGT1, SHTN1, ENPP4, CTSE, PPT1, CA1, MLC1, SLC35D3, SPTA1, SLC41A2, JPT1, COL4A2, HOMER1, TBPL1, TSPAN14, CHST13, ATP23, MED21, DCP2, PCOLCE2, LIPA, CFP, TUFT1, COL24A1, FES, STIL, P2RY13, SUSD3, PIK3AP1, PIK3CD, SLK, KIF11, MCTP1, GMPR, ANXA1, TNFRSF10C, TRIM58, ZNF275, LPGAT1, FCRLB, G0S2, GRAMD1C, CRISP2, ANKDD1A, GPR27, CTSL, TCF4, YPEL4, GPR137B, ALAD, LIMS1, CDKN1A, FPR1, S100A4, PRIM1, DEPDC1, HPRT1, MKI67, HLA-DOB, CTSS, CENPA, WDR64, GLT1D1, PTPRK, PPBP, PKM, FYB1, S100A9, VNN2, ERFE, COQ2, PFKFB3, ASPN, NCEH1, LILRA6, RRM2, TRAK2, RIOK3, NCAPG, CP, CDC42EP3, RASSF6, RACGAP1, NDNF, PADI4, PRSS21, CNRIP1, OBI1, RIPOR2, SOST, PREB, DUT, ID2, SLC25A21, VSIG4, CEP19, H2AZ1, LAMP3, GCLC, USP15, TMEM86B, PLEK, IQGAP2, CPNE2, GYPB, MAP1B, IQGAP1, GINS1, FAM107B, BAZ1A, TACSTD2, GPR183, LYL1, CENPL, ASAP1, LRRC17, MAL, DEK, LILRA5, RFC4, ABCA13, HEY1, CD72, RGS10, CEP55, CEACAM3, IL40, ILK, TMEM71, ANO5, CMTM5, SPC25, ALAS2, PLEK2, ZC2HC1A, CNIH4, SIRPB2, SGMS1, PDZK1IP1, NIPSNAP3A, FFAR2, CTHRC1, ANKRD33B, ZNF215, BICD1, DDIT4, QTRT1, LGALS3, MME, KCNS3, UBE2T, SAXO6, ARX, UGCG, SORL1, NRBF2, GLT8D1, POLE2, CRLF3, HMCN1, PRTN3, GFPT1, ANKRD22, NCOA4, S100A8, NCOR2, SETBP1, CAVIN2, ALDH8A1, MYD88, PRDM1, TUBB4B, RHAG, MYBPC2, CSF3R, CPA3, RHOG, RSU1, RBM38, PNOC, COL4A4, SSR3, SPDL1, ACTA1, RFESD, RSAD2, AURKB, VNN1, UBE2C, LYZ, MORC4, TREML1, TNFRSF13B, PPP1R3D, SLA, KIF21A, TSPO, IGLL1, HES6, TMEM178A, VPREB1, AHSP, TUBG1, ACTR2, SAMSN1, MPEG1, CDC45, GZMH, FBXO7, PDE4DIP, OSBPL8, CENPF, AIM2, CCL18, OSCAR, RPS6KA1, ORM2, CCNDBP1, MIS18A, TMCC2, EMB, RXRA, CLEC1B, HMMR, BMX, WNT5A, OTULINL, ANXA3, BEX4, TRAPPC1, CD69, VSTM1, PF4, SMC2, GIMAP2, CARD16, LYVE1, MGME1, MAP4K3, NLRP12, FIBIN, TRIP13, COL17A1, PDK1, DEPDC1B, SERPINB1, SLBP, IL1R2, HLA-DQA1, SLC22A4, TFEC, FBXW7, POU2AF1, MPP1, TNFRSF17, CD52, LPCAT2, LMO2, ROGDI, GPRC5D, PROSER2, AK2, MRC1, C1D, SOX6, ARMC8, FCER1A, VRK1, MXD1, ARHGAP11B, PIK3R5, BIRC5, TTK, IMPA2, B3GNT8, PTTG1, CARD6, MYL2, ZBTB34, FCN1, BLVRB, MYO1G, SUSD1, CCDC125, MS4A3, LPIN1, SLC27A2, FAS, GUCD1, PRAM1, NINJ2, SELENOM, CD200, ISCA1, RAB33A, MCC, DBF4, RGL4, PCBP4, MYL4, TFDP1, MCM7, FKBP2, NOL4, PIERCE2, CDKN3, MRGPRX3, ANLN, RETN, LRR1, KIF4A, YEATS4, TIMM13, LYN, THEMIS, BEX2, MANEAL, GAPT, MCM2, CKAP2, CFL2, TMEM170B, CD300A, SWAP70, PALD1, DACH1, MPDU1, CXCR4, WFS1, SLC4A1, CD14, MYF6, P3H4, TBC1D9, BCL6, VCAN, CAV1, PFN1, CRYBG3, ARHGAP11A, ZNF850, RNASE6, RP2, ESPL1, CD163, POSTN, PTPN22, NFIA, ITK, KIF20A, STXBP5, TLN1, CCDC15, TSPAN5, PITHD1, SNCA, CFAP44, CMAS, SH3BGRL, SDC1, SLCO4A1, C8orf88, GMCL1, THEMIS2, LAIR1, SLPI, CDCA8, GAS2, GCH1, TCL1A, ZDHHC2, TAFA2, SPATS2, MAGI2, EIF2AK1, CALHM6, SEL1L3, TFRC, ABCA5, NCAPH, KIF18A, ATAD2, ELF1, PTGER2, DENND5A, TANC1, ARG1, GNG2, ADIPOQ, HK1, JARID2, TUBA1C, RALB, PRSS16, ARRB2, NARF, LCN2, MYBL2, PBK, CDK5RAP3, MSANTD2, NSUN5, CXCL10, TST, BLOC1S2, PODXL, THEM4, TMEM117, P2RY14, BCL2A1, AOAH, SNX3, MICAL2, CD160, KCNJ2, EPB41L3, MYH10, SNRPB, USP10, VCAM1, UBASH3B, HMBS, RRM1, ARFGEF1, ANKRD9, PPP1R12A, MANSC1, MYH9, CCND3, STXBP6, ADGRE3, PELI2, MAPKAPK3, CORO1A, CSF2RA, GZMK, LTA4H, CENPE, KIF21B, ANKRD55, CD8A, GSR, CEP76, GZMA, MMP25, GRN, RAB31, RMI2, TNS1, WSB2, SPC24, AP2S1, BORA, LXN, E2F2, STAP1, BCL2L15, TLR4, TMEM60, GPR65, CLEC4D, HOOK2, RFLNB, CYSTM1, AGTRAP, TFR2, RNF24, FOLR3, GIMAP4, CDC20, AMMECR1, ZNF516, CMTM6, FHL2, BMP6, RALGPS2, TTC39C, CCRL2, NRG3, HCK, SYNM, GATA1, CLEC4E, CMTM2, FECH, CDT1, ZEB2, GCLM, KLF1, TCN1, CCNB2, GPR18, LAPTM5, RBPMS2, TNNC1, FAR2, AIF1, TMEM123, TMEM200A, LITAF, CA2, HENMT1, CEBPD, KRT1, RIPOR3, RNF10, CDKN2C, ADD2, DPEP2, LAMC1, ROBO1, COX6A2, FAM133A, ANK1, ALOX5, DSE, HAUS1, CXXC4, WNK1, NT5C3B, TNFRSF1A, HIRA, DNAJA4, RAB27A, SYVN1, PRRG4, CITED2, PYCARD, IGFBP2, DCAF12, OLIG1, CCR1, DMRT2, CEACAM6, EFHD2, PIP4K2A, ZNF827, HEMGN, BMP8B, HP, ECT2, CDH13, DEPTOR, BEX1, SMIM5, EIF2AK3, KISS1R, CD82, CD2, UCP2, POLE3, RAB32, PXK, NAP1L2, B3GNT2, CCNF, MAP3K8, KCNH2, CKAP2L, CD180, TYMS, SLC26A8, SH3BGRL3, OGT, NTNG2, RGS19, DCBLD1, SLF1, PIM1, LIN7A, PIK3CG, SH2B2, RASGRP2, ADISSP, GPR34, SEC14L4, NMI, PSAT1, BST1, SPA17, ADGRE1, ITGB2, PSTPIP1, B4GALT5, FBXO9, SPIC, CLEC12A, CD36, SPNS3, CPNE5, RAB37, MT-ND5, CDCA4, ATP6V1B2, CIT, SKA1, PJVK, SLC71A2, RBX1, AP1S2, MS4A4A, MINPP1, OGN, GYPE, ATP8B2, GNAI3, AGO4, CAT, C9orf40, TNFAIP6, C2orf92, ROPN1L, UROD, NEB, FPR2, LGALS2, TRIM10, BASP1, NUSAP1, STK26, SERPINA1, SCPEP1, PLS1, B3GALNT1, SLN, CDA, HTRA4, ORC1, CD58, CKS2, IL18RAP, BMP2K, TOP2A, OSTF1, RGS18, MEF2C, CDC27, CRHBP, GFI1B, CSF2RB, DBR1, PAG1, CTBP2, RGS2, GPR160, RAB11FIP1, TLR2, BEX5, TM6SF1, RMI1, ALDH1A1, OIP5, MS4A6A, EPB41, CENPH, PCTP, PCNA, CXCR1, MORC3, CCL5, MTUS1, ORC6, GINS3, PSMG1, CYTL1, ZYX, LRRC75A, ZNF185, CYFIP2, DMXL2, LYPD6B, CPPED1, CXCL12, SDCBP, HLA-DPB1, AGPS, SCML2, ELF4, LTF, ARHGDIB, IL7R, NEIL3, PPFIBP2, DNAJC10, ZNF432, DLGAP5, NUF2, TFF3, FCER1G, CPOX, LAX1, UCHL1, SMPX, WDHD1, MYB, RAPGEF4, HLA-DRA, GPR84, TPX2, S100A11, PTX3, MTFR2, CD247, KLRB1, ALOX12, RPE, PARP8, CDCA3, SGO2, SKAP2, CCL4, CDCA7L, GTSE1, MYADM, MXI1, LILRB2, EPB42, LRRC4, TNFRSF1B, CYP4F3, DTL, ESRRG, LST1, CRELD2, RCOR1, PIM2, DHRS13, ENO2, SAMHD1, RASSF2, HLA-DQB1, ART4, PTGS1, MANBA, SVBP, GYPC, PLBD1, UGT2B17, CRISP3, STK38, CAP1, CAND2, CSTA, TTN, TMEM154, CDK1, CEBPE, GYG1, HEBP1, F13A1, PTAFR, TK1, IRF8, TANK, CCDC110, EZH2, DNAJC1, DUSP5, FCRLA, LNPK, SLC28A3, MYH3, GLIPR2, TAF4B, MFHAS1, GNAI2, RNASE2, CFD, AMPD3, ALDH1L2, STX11, CXCL8, CR1L, SLC10A4, CHMP4C, TNFSF13B, HLX, HHEX, FMO3, REL, CEACAM8, HCLS1, RNASE3, VCF1, DYNLT5, COL3A1, NLRC4, GFI1, IL18, GLUL, MLLT3, EPX, G6PD, KLF3, FCRL5, HEY2, IL17RA, CHEK1, FBXO5, MPO, PNP, RRBP1, RASSF3, FBXO16, ATP1B2, ATP6V0D1, EEIG2, HSPA1A, CPVL, NEK2, ZDBF2, IRAK3, BPGM, MOSPD2, AKR1C3, C11orf24, CA3, SEC11C, TFDP2, WDFY3, FAXDC2, SNRPF, MPZL3, LGMN, IPCEF1, CXCL16, HLA-DPA1, STAM, PTPRC, NMU, CTSW, TSPO2, MEST, ACP3, TRIM55, TMEM158, RTN3, KAT2B, RHD, SELL, KIF18B, ASNS, PTP4A3, TTLL7, RNF182, FRMD4B, GAS2L3, STMP1, KIF2C, KATNA1, FCN2, IRS2, MAP2K3, PGM3, CST7, PLSCR1, EML6, TXNDC11, RAD51AP1, ACTN1, NEK8, OAT, PDLIM3, ARHGAP15, ITGB7, SLC6A8, AQP9, EPDR1, PTGS2, ENDOD1, OSBPL10, CLEC2B, CCR5, TTC7B, SCP2, LYST, TOP6BL, SLAMF7, DDX60, PRR15, PIWIL4, GJB6, SIGLEC5, ASS1, MED30, SELENBP1, LBH, ACAP2, RFC5, CD5L, IFITM2, TENT5A, MOB1B, STARD5, MCM5, FAM117A, SRPRB, NFE2L1, KCNMB2, OSBP2, SACK1D, PYGL, RHCE, ITLN1, CTSB

Column: Table_1.xlsx-Table_S1-Unnamed_0
Caption: upregulated genes (risk DE-HRGs) and 584 downregulated genes (protective DE-HRGs) ( Figure 1D and **Table S1**)  Click here for additional data file
Genes (1353): KIF11, CNRIP1, PJA2, S100A6, PTPRK, POU2AF3, CDKN3, ENDOD1, RARRES2, ATP13A1, PLAGL1, ANAPC16, NR4A2, IMPA2, ZNF195, IRF4, DCAF12, STYK1, POU2AF1, BCL2L15, CLEC12A, SELENOK, CANX, RAD51AP1, AMMECR1, CD53, CD58, GLIPR2, FZD3, HP, UGT8, ESM1, MEI1, KIF23, TESC, ERMN, AK3, CLIC4, IFNLR1, ANOS1, CARMIL1, PIM2, RPIA, GPR160, MCEE, AVEN, PRKAR2B, ZNF593, UBE2QL1, WDR76, CYBRD1, OLFML3, RRBP1, ACBD3, WDR64, BBOF1, ITGA8, PBXIP1, C10orf143, XPC, PRKD2, MDFIC, LRRC2, BIK, POLR1B, MYB, DEFA4, SELENOM, SEC24A, MAP4K3, CXCR2, CLDND2, MAN2A1, OAS2, CYP20A1, MOGS, ESRRG, TRIP13, TP53INP1, PCOLCE2, EIF4A2, CD24, MAGT1, IER3, CAMP, PSAT1, GAS2L1, SCN3A, CTSO, GNL3, CCNB2, TRAM2, MSI2, TMEM168, TIFA, DEPDC7, FHL2, RAD17, MFHAS1, AQP1, RAB39B, BET1L, MYO1F, IFIT5, DKK1, SLC41A2, FOS, HOMER3, HSD17B8, ERAP1, BCL7A, NFIX, HES6, CD38, IGLL1, LMAN1, TTC17, KHDC4, SMAP2, FAAH2, KANK1, RGL4, ZNF512B, LBH, PBK, KBTBD11, MPO, BET1, HSP90B1, MAGED1, ADD2, HSP90AB1, LCORL, HOXA9, DHRS13, NEU1, FZD6, HGF, PRKRA, RHD, ST6GALNAC1, ALG2, STT3B, CRISP2, ROGDI, NUDT1, S100A4, LAMP3, TRIM69, PIR, TMEM243, FRZB, CYP2R1, JCHAIN, ICAM2, UAP1, CDK2AP2, TMCC2, TBL2, CHMP4C, ITM2C, SFMBT2, CA3, PRKD3, IRS2, HERC5, PNP, SLC2A1, KIF26A, KCNN3, TRIM55, JAZF1, ARPC5L, CNTN1, EPX, PADI4, PYGL, TMEM52B, EPHX2, MIB1, ENO2, NKIRAS1, MRGPRX3, MCL1, DCBLD1, ASCC3, CADPS2, FANCF, TNNC1, TOR3A, ORM2, WNT5A, SORL1, ZNF600, LYSMD3, UROD, DNAJC4, CLEC11A, EMC4, CMBL, FSTL5, ARHGAP5, MLEC, GYPB, ALDH1A1, ANKRD46, CTNNAL1, NEB, CHST13, NTAQ1, TSHR, DCK, TSPAN31, TRRAP, GPR137B, ANKDD1A, PRDM1, NT5DC2, IL2RG, CRELD2, H4C3, AIF1, IRAK1, GPR84, HK3, LPGAT1, MYL11, S100A9, ANPEP, TMEM178A, PLSCR4, FAIM, HAL, NR1D2, HBM, CHPT1, CDKN2C, PRRC1, HSCB, LMBRD1, FXYD5, TMA16, ABCA5, DMTF1, RIMKLB, SLC16A14, CDKN2D, S100P, C11orf24, TSPAN2, ALG13, IL18RAP, CENPM, GOLGB1, MTUS1, NBEA, B4GALT4, UNC50, MOXD1, MIA3, TMIGD3, OLR1, KRT1, SOST, DNASE2, NATD1, IL40, CDC20, ATRAID, PTTG1, DMTN, FCN1, TOP6BL, APOBEC2, TSC22D3, GFPT1, PDE4DIP, SLC38A2, TRPT1, CD46, STAT5A, H2BC5, TNNI2, RNF182, SSR2, GATA1, ANLN, HPGDS, HMGN4, EVI2B, COL4A4, MYBL2, CD300LF, ALG8, DUSP22, LMO2, GXYLT2, CSNK1G3, SEC11C, SEC63, PABPC4, CKAP2L, SIGLEC5, ORC1, SETBP1, CMTM5, SIL1, MERTK, CEACAM4, CTDSPL, VCF1, GLT1D1, ZBTB20, NUSAP1, RRM2, RINT1, IRAG2, PKHD1L1, CASP3, CKS2, ZDHHC23, ZDBF2, GNE, MGST1, LMNB1, AHSP, PTX3, PRR15, ALDH18A1, MYH10, RANBP10, ZBTB6, EIF1AY, AREG, GBA3, FABP4, PGM3, GRAMD1C, KIAA0040, ARMC2, FOXM1, TRIM58, NUF2, CMTM2, FHDC1, YBX3, KNTC1, ELL2, TBC1D9, TYROBP, LCN2, SLC1A4, CDKN1A, MANEAL, YPEL4, TMF1, SMIM5, RAB31, CHID1, SLC39A6, DACT1, MXI1, ANKRD55, SLC35B1, ARL14EP, FUT1, CFD, ART4, FCRL2, DYNC2I2, H2AC11, FKTN, SLCO5A1, EAF2, NRG3, PARM1, NUP62CL, DACH1, CMA1, PEX11B, DUSP5, TMEM200A, ADGRB3, BST2, ACKR1, TNFRSF13B, LST1, HLA-DQB1, LPIN1, RNASE2, HMG20A, ADTRP, SSR1, SP140, DEPDC1B, YOD1, ERP29, SEC14L4, EIF2AK3, PPM1K, HMBS, AKR1C3, ASPM, THBS4, ASB3, BLVRB, BEX1, BNIP3L, WNK1, CXXC5, MGLL, CDK1, SLC66A2, IFI6, MFSD6, ALDH8A1, HACD1, ABHD3, RHOBTB1, FAABTP, SMIM24, SND1, SLC22A4, ANKRD9, TMEM258, SLC10A4, BTAF1, IQCB1, LAMC1, TFB2M, NGLY1, TAL1, SLC25A21, ODAD4, DEK, NCAPH, UBE2Q2, OXSM, ADA2, HMOX1, SPA17, IFNAR1, UNC93B1, CD48, HYOU1, OCIAD2, AMPD1, TRAM1, BTN3A3, HBQ1, KIF18B, PRC1, SSR4, AGA, ADAM10, INPP4A, MICAL2, MINDY2, LDB3, PCED1B, CTSG, OSBP2, SLC43A1, CASD1, CASQ2, GNAQ, TMCC3, CCDC69, C5AR1, POP5, PTPRG, AIM2, CENPF, LRRN1, BEX5, PHGDH, THEM4, CD1D, SLC25A37, MLC1, HCK, RWDD2A, POLE2, PREB, MYOM1, TMEM255A, GAD1, CCDC15, GALK2, ARRDC3, SEC23B, ZNF804A, UFM1, CEBPA, MNDA, PDZRN4, RPN1, LRMDA, CCDC110, SLC35A5, CAPN7, KISS1R, ACAD8, ECT2, SPATA20, TMEM158, UFL1, CCNA2, IL18, CLPTM1L, DNAJC3, HSPA13, JUN, XBP1, EMC2, DDIT4, PPP1R3C, SLC25A45, NFE2L1, CTH, GINS2, TACSTD2, PNOC, AZU1, CD40, MRPL3, YIF1A, SUCLG2, RIOX2, TMEM86B, CYBA, LYL1, RHOQ, BLNK, CCND1, CCR10, GCNT2, SLC25A39, PDIA4, FCGR2B, HSPB8, MORC1, ITGA6, CDC7, GPAT3, AURKA, DMRT2, CLEC4D, ARFGEF2, KIF2C, TUBE1, TMTC2, SPCS1, RAB6B, MED29, MTDH, E2F8, ERN1, KCNMB2, TMEM156, CA2, LGALS3, MSMO1, CLINT1, GINS1, TXNDC11, PPP1R2, E2F5, GTSE1, BTG2, MAP2, DPM3, YIPF5, SS18, XIAP, LNP1, SLC44A1, VPREB1, TAFA5, SRPRB, XPO7, PIWIL4, APOD, HEBP1, CERK, CSRP2, RASSF6, PROK2, DNAJC1, ZBP1, CENPW, SELENOS, UBA5, TUBA1A, GNA15, GAS2L3, EZH2, ASNS, RFESD, APOBEC3A, PIP4K2A, TNNI1, CDC42SE2, OXR1, CEBPD, CTBP2, ISL2, KLHL41, CD72, WFS1, CHI3L1, TPX2, CKMT2, CSRP3, CDK5RAP3, FCRLA, PARPBP, PGLYRP1, UBE2C, ZNF432, PPCDC, SEC61B, MAP3K1, KLHL6, HHEX, H4C8, CPA3, B3GNT8, MYL4, CUTA, COX18, GAS6, PSTPIP2, PSRC1, PLPP4, C15orf61, SPIN3, TFDP1, WIPI1, HMMR, TXLNA, TTK, SLC4A1, TRNT1, SURF4, MYL1, CYTL1, TRIB1, PRG3, MTRR, TMEM267, TMEM87B, ADM, MGAM, CFL2, PDCD2L, STMP1, CFAP68, LXN, GOLPH3, OTUD1, IPO7, ALG5, PDK1, ADIRF, C1GALT1C1, TNFRSF17, MYL2, PIGP, SLC14A1, MEF2C, EVI2A, HBG2, KCTD1, NFE2, GPRC5D, NINJ2, CCNB1, ELANE, SDF4, FABP3, SPAG4, RSL1D1, VNN2, TMCO1, NT5C3B, B4GALT5, DERL1, ST6GAL1, SCAMP5, GORAB, PPFIBP2, NARF, ERFE, MPP1, SACK1D, TMEM106B, DSCC1, NFIA, ACTN1, TLR10, ZNF367, ZWINT, SLC30A5, IL12A, ADAMTS3, SH2B2, HEY2, CCR2, SLC25A32, RAPGEF4, PLN, RRAS2, TJP1, MX1, CD200, ICAM3, RRN3, RETN, MBOAT2, TANGO2, QPCT, ORMDL1, BST1, P4HTM, ANKRD22, SUB1, PDIA5, LRRC75A, NAP1L2, SCNN1B, MAPK13, TMEM71, GNG7, VPS37B, TLR2, CDR2, SPIC, CRYBG3, SLC35B3, CDV3, CD180, TMEM39A, TTLL7, SPCS3, TMT1A, FYB1, SDC4, ARL1, KIF14, ESRP1, AURKB, VGLL3, CREBZF, DPAGT1, SGO2, P2RY14, FAM149A, IDNK, BIRC3, ITLN1, ABCB10, CLOCK, PLCXD2, NMRK1, CRISP3, LTAP1, TMEM263, TMEM45A, DENND5B, SLC38A1, MZB1, ANXA1, MME, TMEM208, LPXN, ZNF827, FNDC3A, ACYP2, TMEM268, PRDX4, UBXN4, CPOX, RUBCNL, CHST15, IKZF3, HSPA5, CLEC5A, EDEM3, TMEM135, CLEC10A, CDA, ERO1B, ECRG4, BCAR3, CEACAM6, LRIF1, IGF1, IRF7, RALGPS2, TXNDC15, PPBP, TK1, SEL1L3, FKBP1B, C21orf91, MIS12, TMED10, OLIG1, PAPSS1, FCHSD2, BEX2, MSRB1, CDK14, KCNJ2, LSR, GLT8D1, ERAP2, RXYLT1, MYEOV, SCRN1, TMED5, SKIL, GYPE, MANEA, CPNE5, CENPU, TUFT1, HSPA2, DNAJB9, ALG14, TMEM14A, P4HB, CTNNA2, LYPD6B, KCNH2, UBE2T, AQP3, SLN, ATP10D, NEIL3, PRTN3, RCN2, GMPR2, IL15, CREB3L2, UBAC1, OAS1, GCLM, YES1, PPWD1, CYP4F3, SPATS2, TMED9, ITGAM, GAPT, PPP1R16B, CR1L, SYT1, NAXE, PRDM5, HK1, NFE2L3, IDH3A, H1-0, DLGAP5, ALAD, RASA2, GYPC, FAM221A, ITGA4, NMU, TMEM192, ASS1, AQP9, NECTIN3, OSBP, CEBPE, SEL1L, RNGTT, RPL3, UGT2B17, LY96, MKI67, TIMD4, LAX1, PPIB, CHSY3, HEPACAM2, KIF18A, NXPE4, KIF15, PLIN1, NDUFAF4, CDT1, SERPINI1, NIPA2, TOMM20, KLF2, GYPA, DTL, STARD5, H2AC6, PTGER2, RNASE3, ANK1, CENPA, ARMCX2, ODR4, SLC33A1, ZNF275, RHOH, CD36, TMED2, WASF1, DCTD, MALT1, DNTT, IDUA, P2RY13, SLC35F2, FAM174A, AASDHPPT, MAP2K3, PLEK2, ZNF215, OSBPL6, UBE2E1, SYVN1, CCDC163, CRYAB, RPS6KA1, NDNF, MB, RACGAP1, ALAS2, MNS1, RBM38, DEPDC1, GANAB, TOP2A, SSR3, HDLBP, SLC15A2, ZC2HC1A, EMC7, LPCAT2, SEC24D, OIP5, RGCC, ATP10B, GMPPB, STARD4, PLPP6, CORO2A, EIF2A, CD27, RABAC1, SERP1, ISOC1, MYOT, TMEM214, KIF20A, EPB42, CCNF, EDEM2, BTN3A2, LSAMP, MKX, VCAM1, ATP8B2, MARCO, MRPL24, GOLT1B, TSPAN5, CLU, UFSP2, PRSS16, MKRN1, P2RX4, ZFP3, RPN2, CFAP44, C9orf40, UCHL1, ST3GAL6, ENPP7, PM20D2, MMP9, SLC38A9, CHRDL1, AARS1, CDCA7, CACNA2D3, FNBP1L, HLX, WARS1, CPVL, ZNF706, ABCA13, ISG20, SPC24, TRIM10, ARMCX3, SKAP1, TNFAIP6, TCL1A, EML6, TENT5A, XIRP2, SPC25, SVBP, HCST, KICS2, GAS2, CAP2, MEGF6, SLPI, CXCR4, ATG4C, HEMGN, RHAG, FGR, GSPT2, COMP, CRYZ, NCAPG, FTSJ1, SLC47A1, HLA-DOB, ALDH1L2, KIAA1586, IPCEF1, KIF21A, SPCS2, CCND3, NANS, SELENOT, ADIPOQ, SEC14L1, BICD1, SLC6A8, LTF, DNAAF2, FAM133A, FCRL5, C3orf70, ASPHD2, LAMP5, FCRLB, GOLGA8A, BHLHE41, RHPN2, MRPS2, KIF3B, CKM, ARCN1, DIPK1A, ARHGAP42, C8orf88, CTHRC1, MAGEH1, CD14, PELI1, HSH2D, SDC1, OSBPL10, ACTA1, CAT, MYDGF, H2BC21, H1-2, AMZ2, ATP1A2, PRKCD, BPGM, C1orf162, MOB1B, IGFBP2, GPNMB, CKAP4, PPP3CC, NCOA3, ARG1, GLCCI1, TTC14, BBX, SETD6, ANXA3, EBAG9, HIPK2, STIL, GNPDA2, TNS1, CHI3L2, CTSB, MYBPC1, PLPP5, SDF2L1, EPCAM, FBXO16, CFLAR, ERGIC2, LIMD1, FBXO7, QTRT1, WNT10A, FCER1A, GALNT5, CFP, TM9SF2, NAA35, SLC30A7, MAGI2, PSEN2, ZBTB38, MAGEC1, PLBD1, MCM10, CDC50A, RAB32, BTLA, TNS3, ZNF791, TPM4, RXRA, SOX6, TRAT1, KBTBD8, OLFM4, JMY, LILRB2, LRRK1, GMNN, CSTA, TNNC2, MLLT3, CADM1, OGT, PIM1, CLC, OSTC, POGLUT1, PERP, NEXN, DERL3, TSPO, IGSF6, UBE2G1, KLF1, SMIM3, PARP1, RGS1, SPMIP4, SUCNR1, FICD, ZNF304, CYTIP, FKBP14, GJB6, STRBP, LARP1B, FITM1, SPTA1, PDZK1IP1, MORC4, MAN1A2, BCL2, ST8SIA4, ASCC1, TNFSF13B, MANF, TM9SF4, PIERCE2, ERLEC1, FOSB, ATR, GLO1, MYO6, MND1, ATAD2, GORASP2, MGAT2, S100A12, ZBTB21, SEC61A1, PECAM1, LGALS12, CXXC4, CDCA3, ATOSA, SRM, PAM, CDCA2, BMP2K, UBE2E2, SULF2, GLS, MYL3, MAN1A1, GIPC2, TCAP, RHCE, EEF1D, GMPR, ORM1, PF4, ATP8B4, NFIL3, CHIT1, GALNT2, MIMS2, TMEM131L, CCDC39, ATP1B2, UNC13B, PDE4B, PRAM1, CENPE, SLC28A3, GGTA1, RYR3, KDELR1, TMEM147, SFRP2, EZR, MYH2, NDC80, TCF4, ZHX2, MYH1, TAPBPL, TCN1, MSANTD2, FECH, RGS10, ALG9, DDIT4L, NUAK2, AUH, DNAJA4, MC4R, SMIM1, PFKFB3, RFLNB, FBXW7, OSCAR, FZD5, TSPO2, HERPUD1, BMP8B, TUBB2A, CLEC4G, SIDT1, ERMAP, TNFAIP3, NCEH1, GLRX5, FBXO46, ARFGAP3, STAP1, TUBB6, EDEM1, NXPE3, IARS1, PDIA6, FNDC3B, DNAJC10, SCAPER, NDFIP2, TAF4B, STT3A, ANKRD16, LILRA5, CTSE, ENTPD4, ZFP36, IRF8, MS4A3, VSTM1, CST7, CLEC1B, ANKRD28, COX7A1, MCC, PCYOX1, FCGR3B, BMP6, TMOD1, EDNRB, FES, SLC27A2, KEL, ZBTB41, TIPARP, RASGRP3, NLGN4X, NFXL1, SLAMF7, SHISA2, TRAK2, FKBP2, LMAN2, JAML, CTSL, CEACAM8, KIF4A, DEPTOR, PGM2L1, ZFAND1, RIPOR3, SYNGR3, EFCAB7, GPSM2, P2RY10, COPG1, ELOVL7, SLAMF1, ZCCHC7, BCL2A1, SHCBP1, UBE2J1, RAB42, G0S2, CYSLTR1, SLC22A16, FUT8, CD82, DDOST, NOL4, COL24A1, PLA2G7, SERPINB1, SNCA, RBPMS2, RAB36, SELENBP1, USO1, MEGF9, ITGB7, ADH1B, TCTN3, MTX3, SRPRA, SLCO4A1, ZNF296, FAXDC2, BIRC5, GPX7, GPR146, TYMS, ORC6, BRD3OS
